Paper: PMC7465346
Source: Rummagene, which extracts columns of genes from supplementary tables. Genes are given as human symbols even where the study used another organism, and not in the table's order.

Column: cancers-12-02067.nxml--Biomarker
Caption: **Table 2**  Percentage expression of biomarkers in the whole population of ER-positive early operable breast cancers in the cohort. Biomarkers measured were: progesterone receptor (PgR), Ki67, Epidermal Growth Factor Receptor (EGFR), Human Epidermal Growth Factor Receptor (HER)-2, HER3, HER4, p53, cytokeratins CK5/6 and CK7/8, Mucin (MUC)1, liver kinase B1 (LKB1), Breast Cancer Associated gene (BRCA)-1, B-Cell Lymphoma (BCL)-2, phosphate and tensin homolog (PTEN), vascular endothelial growth factor (VEGF), and Amplified in breast cancer 1 (AIB1)PgRCK 7/8BRCA1VEGFKi67EGFRHER2HER3HER4P53CK5/6MUC1LKB1BCL-2PTENAIB1
Genes (11): STK11, EGFR, PTEN, ERBB2, MUC1, ERBB4, BRCA1, VEGFA, ERBB3, TP53, NCOA3
